Paper: PMC10063665 (part 3 of 9)
Gene lists read by software from the paper's tables and supplementary files (Rummagene). Names were converted to human gene symbols, whatever the organism studied; row order is not kept.

Column: 42003_2023_4683_MOESM7_ESM.xls-1-ID
Caption: for those involved in neurodevelopment and neurodevelopmental and neurological disease (Fig. 1f, Supplementary Data **4**)  Supplementary Data 4
Genes (1941): A3GALT2, AADACL3, AADACL4, ABCA4, ABCB10, ABCD3, ABL2, ACADM, ACAP3, ACBD3, ACBD6, ACKR1, ACOT11, ACOT7, ACP6, ACTA1, ACTL8, ACTN2, ACTRT2, ADAM15, ADAM30, ADAMTS4, ADAMTSL4, ADAR, ADCY10, ADCY2, ADGRB2, ADGRL2, ADGRL4, ADIPOR1, ADORA1, ADORA3, ADPRS, ADSS2, AGBL4, AGL, AGMAT, AGO1, AGO3, AGO4, AGRN, AGT, AGTRAP, AHCTF1, AHCYL1, AHDC1, AIDA, AIM2, AIRIM, AJAP1, AK2, AK4, AK5, AKIRIN1, AKNAD1, AKR1A1, AKR7A2, AKR7A3, AKR7L, AKT3, ALDH4A1, ALDH9A1, ALG14, ALG6, ALPL, ALX3, AMIGO1, AMPD1, AMPD2, AMY1A, AMY2A, AMY2B, ANGEL2, ANGPTL1, ANGPTL3, ANGPTL7, ANKRD13C, ANKRD34A, ANKRD35, ANKRD45, ANKRD65, ANP32E, ANXA9, AP4B1, APCS, APH1A, APOA2, APOBEC4, AQP10, ARF1, ARHGAP29, ARHGAP30, ARHGEF10L, ARHGEF11, ARHGEF16, ARHGEF19, ARHGEF2, ARID1A, ARID4B, ARL8A, ARMH1, ARNT, ARPC5, ARTN, ARV1, ASAP3, ASB17, ASCL5, ASH1L, ASPM, ASTN1, ATAD3A, ATAD3B, ATAD3C, ATF3, ATF6, ATG4C, ATP13A2, ATP1A1, ATP1A2, ATP1A4, ATP1B1, ATP2B4, ATP5IF1, ATP5PB, ATP6V0B, ATP6V1G3, ATP8B2, ATPAF1, ATXN7L2, AUNIP, AURKAIP1, AVPR1B, AXDND1, B3GALNT2, B3GALT2, B3GALT6, B4GALT2, B4GALT3, BARHL2, BATF3, BCAN, BCAR3, BCAS2, BCL10, BCL2L15, BCL9, BEND5, BEST4, BGLAP, BLZF1, BMP8A, BMP8B, BNIPL, BOLA1, BPNT1, BRDT, BRINP2, BRINP3, BROX, BSDC1, BSND, BTBD19, BTBD8, BTF3L4, BTG2, C1QA, C1QB, C1QC, C1QTNF12, C1orf105, C1orf115, C1orf116, C1orf122, C1orf141, C1orf146, C1orf159, C1orf162, C1orf167, C1orf174, C1orf185, C1orf198, C1orf21, C1orf210, C1orf216, C1orf226, C1orf35, C1orf50, C1orf52, C1orf53, C1orf54, C1orf56, C1orf74, C1orf87, C1orf94, C2CD4D, C4BPA, C4BPB, C8A, C8B, CA14, CA6, CACHD1, CACNA1E, CACNA1S, CACYBP, CADM3, CALML6, CAMK1G, CAMK2N1, CAMSAP2, CAMTA1, CAP1, CAPN2, CAPN8, CAPN9, CAPZA1, CAPZB, CASP9, CASQ1, CASQ2, CASZ1, CATSPER4, CATSPERE, CC2D1B, CCDC163, CCDC17, CCDC18, CCDC181, CCDC185, CCDC190, CCDC24, CCDC27, CCDC28B, CCDC30, CCN1, CCNL2, CCSAP, CCT3, CD101, CD160, CD164L2, CD1A, CD1B, CD1C, CD1D, CD1E, CD2, CD244, CD247, CD34, CD46, CD48, CD52, CD53, CD55, CD58, CD5L, CD84, CDA, CDC14A, CDC20, CDC42, CDC42BPA, CDC42SE1, CDC7, CDC73, CDCA8, CDCP2, CDK11A, CDK11B, CDK18, CDKN2C, CELA2A, CELA2B, CELA3A, CELA3B, CELF3, CELSR2, CENPF, CENPL, CENPS-CORT, CEP104, CEP170, CEP350, CEP85, CEPT1, CERS2, CFAP107, CFAP126, CFAP141, CFAP144, CFAP276, CFAP45, CFAP57, CFAP74, CFH, CFHR1, CFHR2, CFHR3, CFHR4, CFHR5, CGN, CHD1L, CHD5, CHI3L1, CHI3L2, CHIA, CHIT1, CHML, CHRM3, CHRNB2, CHTOP, CIART, CIMAP2, CIMAP3, CIROZ, CITED4, CKS1B, CLCA1, CLCA2, CLCA4, CLCC1, CLCN6, CLCNKA, CLCNKB, CLDN19, CLIC4, CLK2, CLSPN, CLSTN1, CMPK1, CNIH3, CNIH4, CNKSR1, CNN3, CNR2, CNST, CNTN2, COA6, COA7, COG2, COL11A1, COL16A1, COL24A1, COL8A2, COL9A2, COLGALT2, COP1, COPA, COQ8A, CORT, COX20, CPLANE2, CPT2, CPTP, CR1, CR1L, CR2, CRABP2, CRB1, CRCT1, CREB3L4, CREG1, CRNN, CROCC, CRP, CRTC2, CRYBG2, CRYZ, CSDE1, CSF1, CSF3R, CSMD2, CSRP1, CTBS, CTH, CTNNBIP1, CTPS1, CTRC, CTSE, CTSK, CTSS, CTTNBP2NL, CYB561D1, CYB5R1, CYB5R5, CYP2J2, CYP4A11, CYP4A22, CYP4B1, CYP4X1, CYP4Z1, CZIB, DAB1, DAP3, DARS2, DBT, DCAF6, DCAF8, DCDC2B, DCLRE1B, DCST1, DCST2, DDAH1, DDI2, DDOST, DDR2, DDX20, DDX59, DEDD, DEGS1, DENND1B, DENND2C, DENND2D, DENND4B, DEPDC1, DESI2, DFFA, DFFB, DHCR24, DHDDS, DHRS3, DHX9, DIO1, DIPK1A, DIRAS3, DISC1, DISP1, DISP3, DLGAP3, DMAP1, DMBX1, DMRTA2, DMRTB1, DNAH14, DNAI3, DNAI4, DNAJB4, DNAJC11, DNAJC16, DNAJC6, DNAJC8, DNALI1, DNASE2B, DNM3, DNTTIP2, DOCK7, DPH2, DPH5, DPM3, DPT, DPYD, DR1, DRAM2, DRAXIN, DRC8, DSTYK, DTL, DUSP10, DUSP12, DUSP23, DVL1, DYNLT4, DYNLT5, DYRK3, E2F2, EBNA1BP2, ECE1, ECHDC2, ECM1, EDARADD, EDEM3, EDN2, EEIG2, EFCAB14, EFCAB7, EFHD2, EFNA1, EFNA3, EFNA4, EGLN1, EIF2B3, EIF2D, EIF3I, EIF4G3, ELAPOR1, ELAVL4, ELF3, ELK4, ELOA, ELOVL1, EMC1, ENAH, ENO1, ENSA, ENTREP3, EPB41, EPHA10, EPHA2, EPHA8, EPHB2, EPHX1, EPHX4, EPRS1, EPS15, EPS8L3, ERI3, ERICH3, ERMAP, ERO1B, ERRFI1, ESPN, ESRRG, ETNK2, ETV3, ETV3L, EVA1B, EVI5, EXO1, EXO5, EXOC8, EXOSC10, EXTL1, EXTL2, EYA3, F11R, F13B, F3, F5, FAAH, FAAP20, FABP3, FAF1, FAM110D, FAM131C, FAM151A, FAM163A, FAM167B, FAM177B, FAM20B, FAM229A, FAM43B, FAM76A, FAM78B, FAM89A, FASLG, FBLIM1, FBXO2, FBXO28, FBXO42, FBXO44, FBXO6, FCAMR, FCER1A, FCER1G, FCGR1A, FCGR2A, FCGR2B, FCGR2C, FCGR3A, FCGR3B, FCMR, FCN3, FCRL1, FCRL2, FCRL3, FCRL4, FCRL5, FCRL6, FCRLA, FCRLB, FDPS, FGGY, FGR, FH, FHAD1, FHL3, FIRRM, FLAD1, FLG, FLG2, FLVCR1, FMN2, FMO1, FMO2, FMO3, FMO4, FMO5, FMOD, FNBP1L, FNDC10, FNDC5, FNDC7, FOXD2, FOXD3, FOXE3, FOXJ3, FPGT, FPGT-TNNI3K, FRRS1, FSAF1, FUBP1, FUCA1, FYB2, G0S2, GABPB2, GABRD, GADD45A, GALE, GALNT2, GARIN4, GATAD2B, GBA1, GBP1, GBP2, GBP3, GBP4, GBP5, GBP6, GBP7, GCLM, GCSAML, GDAP2, GFI1, GGPS1, GIPC2, GJA4, GJA5, GJA8, GJA9, GJB3, GJB4, GJB5, GJC2, GLIS1, GLMN, GLMP, GLRX2, GLUL, GMEB1, GNAI3, GNAT2, GNB1, GNG12, GNG4, GNG5, GNL2, GNPAT, GOLPH3L, GOLT1A, GON4L, GORAB, GPA33, GPATCH2, GPATCH3, GPATCH4, GPBP1L1, GPHRA, GPHRB, GPN2, GPR137B, GPR153, GPR157, GPR161, GPR25, GPR3, GPR37L1, GPR52, GPR61, GPR88, GPSM2, GPX7, GREM2, GRHL3, GRIK3, GSTM1, GSTM2, GSTM3, GSTM4, GSTM5, GTF2B, GUCA2A, GUCA2B, GUK1, H2AC19, H2AC20, H2AC21, H2AC25, H2BC18, H2BC21, H2BC26, H3-3A, H3-4, H3C13, H3C14, H4C14, H6PD, HAO2, HAPLN2, HAX1, HCN3, HCRTR1, HDAC1, HDGF, HEATR1, HECTD3, HENMT1, HES2, HES3, HES4, HES5, HEYL, HFM1, HHAT, HHIPL2, HIPK1, HIVEP3, HJV, HLX, HMCN1, HMGB4, HMGCL, HMGCS2, HMGN2, HNRNPCL1, HNRNPR, HNRNPU, HOOK1, HORMAD1, HP1BP3, HPCA, HPCAL4, HPDL, HRNR, HS2ST1, HSD11B1, HSD17B7, HSD3B1, HSD3B2, HSPA6, HSPB7, HSPG2, HTR1D, HTR6, HYDIN, HYI, IARS2, IBA57, ICMT, ID3, IER5, IFFO2, IFI16, IFI44, IFI44L, IFI6, IFNLR1, IFT25, IGFN1, IGSF21, IGSF3, IGSF8, IGSF9, IKBKE, IL10, IL12RB2, IL19, IL20, IL22RA1, IL23R, IL24, IL6R, ILDR2, ILF2, INAVA, INKA2, INPP5B, INSL5, INSRR, INTS11, INTS3, INTS7, IPO13, IPO9, IQCC, IQGAP3, IRF2BP2, IRF6, ISG15, ISG20L2, ITGA10, ITGB3BP, ITLN1, ITLN2, ITPKB, IVL, IVNS1ABP, JAK1, JMJD4, JTB, JUN, KANK4, KAZN, KCNA10, KCNA2, KCNA3, KCNAB2, KCNC4, KCND3, KCNH1, KCNJ10, KCNJ9, KCNK1, KCNK2, KCNN3, KCNQ4, KCNT2, KCTD3, KDF1, KDM1A, KDM4A, KDM5B, KHDC4, KHDRBS1, KIAA0040, KIAA0319L, KIAA1614, KIAA2013, KIF14, KIF17, KIF1B, KIF21B, KIF26B, KIF2C, KIFAP3, KIRREL1, KISS1, KLF17, KLHDC7A, KLHDC8A, KLHDC9, KLHL12, KLHL17, KLHL20, KLHL21, KLHL27, KMO, KNCN, KPLCE, KPNA6, KPRP, KRTCAP2, KTI12, KYAT3, L1TD1, LAD1, LAMB3, LAMC1, LAMC2, LAMTOR2, LAMTOR5, LAPTM5, LAX1, LBR, LCE1A, LCE1B, LCE1C, LCE1D, LCE1E, LCE1F, LCE2A, LCE2B, LCE2C, LCE2D, LCE3A, LCE3B, LCE3C, LCE3D, LCE3E, LCE4A, LCE5A, LCE6A, LCK, LDLRAD1, LDLRAD2, LDLRAP1, LEFTY1, LEFTY2, LELP1, LEMD1, LENEP, LEPR, LEPROT, LGALS8, LGR6, LHX4, LHX8, LHX9, LIN28A, LIN9, LINGO4, LIX1L, LMNA, LMO4, LMOD1, LMX1A, LPAR3, LPGAT1, LRIF1, LRIG2, LRP8, LRRC38, LRRC39, LRRC40, LRRC41, LRRC42, LRRC47, LRRC52, LRRC7, LRRC71, LRRC8B, LRRC8C, LRRC8D, LRRIQ3, LRRN2, LSM10, LTAP1, LURAP1, LUZP1, LY9, LYPD8, LYPLA2, LYPLAL1, LYSMD1, LYST, LZIC, MAB21L3, MACF1, MACO1, MAD2L2, MAEL, MAGI3, MAGOH, MAN1A2, MAN1C1, MANEAL, MAP10, MAP1LC3C, MAP3K6, MAP7D1, MAPKAPK2, MARCKSL1, MARK1, MASP2, MAST2, MATN1, MCL1, MCOLN2, MCOLN3, MDM4, MEAF6, MECR, MED18, MED8, MEF2D, MEGF6, METTL13, METTL18, METTL25B, MEX3A, MFAP2, MFN2, MFSD2A, MGST3, MIA3, MIB2, MICOS10, MICOS10-NBL1, MIER1, MIGA1, MIIP, MINDY1, MIXL1, MKNK1, MLLT11, MMACHC, MMEL1, MMP23B, MNDA, MNMIP1, MOB3C, MORN1, MOV10, MPC2, MPL, MPZ, MPZL1, MR1, MROH7, MROH9, MRPL20, MRPL24, MRPL37, MRPL55, MRPL9, MRPS14, MRPS15, MRPS21, MRTO4, MSH4, MSTO1, MT1HL1, MTF1, MTF2, MTFR1L, MTHFR, MTMR11, MTOR, MTR, MTX1, MUC1, MUL1, MUTYH, MXRA8, MYBPH, MYBPHL, MYCBP, MYCL, MYOC, MYOG, MYOM3, MYSM1, NADK, NASP, NAV1, NAXE, NBL1, NBPF1, NBPF10, NBPF11, NBPF12, NBPF14, NBPF15, NBPF3, NBPF4, NBPF6, NBPF8, NBPF9, NCDN, NCF2, NCMAP, NCSTN, NDC1, NDUFS2, NDUFS5, NECAP2, NECTIN4, NEGR1, NEK2, NEK7, NENF, NES, NEXN, NFASC, NFIA, NFYC, NGF, NHLH1, NHLH2, NHSL3, NIBAN1, NID1, NIPAL3, NIT1, NKAIN1, NLRP3, NME7, NMNAT1, NMNAT2, NOC2L, NOL9, NOS1AP, NOTCH2, NPHP4, NPHS2, NPL, NPPA, NPPB, NPR1, NR0B2, NR1I3, NR5A2, NRAS, NRDC, NSL1, NSUN4, NT5C1A, NTMT2, NTNG1, NTPCR, NTRK1, NUAK2, NUCKS1, NUDC, NUDT17, NUF2, NUP133, NUP210L, NVL, OAZ3, OBSCN, ODF2L, ODR4, OLFM3, OLFML2B, OLFML3, OMA1, OPN3, OPRD1, OPTC, OR10J1, OR10J5, OR10K1, OR10K2, OR10R2, OR10T2, OR10X1, OR10Z1, OR11L1, OR13G1, OR14A16, OR14C36, OR14I1, OR1C1, OR2AK2, OR2B11, OR2C3, OR2G2, OR2G3, OR2G6, OR2L13, OR2L2, OR2L3, OR2L5, OR2L8, OR2M2, OR2M3, OR2M4, OR2M5, OR2M7, OR2T1, OR2T10, OR2T11, OR2T12, OR2T2, OR2T27, OR2T29, OR2T3, OR2T33, OR2T34, OR2T35, OR2T4, OR2T5, OR2T6, OR2T8, OR2W3, OR4F29, OR4F5, OR6F1, OR6K2, OR6K3, OR6K6, OR6N1, OR6N2, OR6P1, OR6Y1, ORC1, OSBPL9, OSCP1, OTUD3, OTUD7B, OVGP1, OXCT2, P3H1, PABPC4, PACC1, PADI1, PADI2, PADI3, PADI4, PADI6, PAFAH2, PALMD, PANK4, PAPPA2, PAQR6, PAQR7, PARK7, PARP1, PARS2, PATJ, PAX7, PBX1, PBXIP1, PCNX2, PCP4L1, PCSK9, PDC, PDE4B, PDE4DIP, PDIK1L, PDPN, PDZK1, PDZK1IP1, PEA15, PEAR1, PEF1, PER3, PERM1, PEX10, PEX11B, PEX14, PEX19, PFDN2, PFKFB2, PGBD2, PGBD5, PGD, PGLYRP3, PGLYRP4, PGM1, PHACTR4, PHC2, PHF13, PHGDH, PHLDA3, PHTF1, PI4KB, PIAS3, PIGC, PIGK, PIGM, PIGR, PIGV, PIK3C2B, PIK3CD, PIK3R3, PINK1, PIP5K1A, PITHD1, PKLR, PKN2, PKP1, PLA2G2A, PLA2G2C, PLA2G2D, PLA2G2E, PLA2G2F, PLA2G4A, PLA2G5, PLCH2, PLD5, PLEKHA6, PLEKHG5, PLEKHM2, PLEKHN1, PLEKHO1, PLK3, PLOD1, PLPP3, PLPPR4, PLPPR5, PLXNA2, PM20D1, PMF1, PMF1-BGLAP, PMVK, PNRC2, PODN, POGK, POGZ, POLR3C, POLR3GL, POMGNT1, POU2F1, POU3F1, POU5F1B, PPCS, PPFIA4, PPIAL4A, PPIAL4D, PPIAL4E, PPIAL4F, PPIAL4G, PPIE, PPIH, PPM1J, PPOX, PPP1R12B, PPP1R15B, PPP1R8, PPP2R5A, PPT1, PRAMEF1, PRAMEF10, PRAMEF11, PRAMEF12, PRAMEF13, PRAMEF17, PRAMEF19, PRAMEF2, PRAMEF20, PRAMEF22, PRAMEF4, PRAMEF5, PRAMEF6, PRAMEF8, PRAMEF9, PRCC, PRDM16, PRDM2, PRDX1, PRDX6, PRELP, PRG4, PRKAA2, PRKAB2, PRKACB, PRKCZ, PRMT6, PROK1, PROX1, PRPF3, PRPF38A, PRPF38B, PRR9, PRRC2C, PRRX1, PRSS38, PRUNE1, PRXL2B, PSEN2, PSMA5, PSMB2, PSMB4, PSMD4, PSRC1, PTAFR, PTBP2, PTCH2, PTGER3, PTGFR, PTGFRN, PTGS2, PTP4A2, PTPN14, PTPN22, PTPN7, PTPRC, PTPRF, PTPRU, PUM1, PUSL1, PYCR2, PYGO2, PYHIN1, QSOX1, RAB13, RAB25, RAB29, RAB3B, RAB3GAP2, RAB42, RAB4A, RABGAP1L, RABGGTB, RABIF, RAD54L, RALGPS2, RAP1A, RAP1GAP, RASAL2, RASSF5, RAVER2, RBBP4, RBBP5, RBM15, RBM34, RBM8A, RBMXL1, RBP7, RC3H1, RCAN3, RCC1, RCC2, RCOR3, RCSD1, RD3, REG4, REN, RER1, RERE, RFX5, RGL1, RGS1, RGS13, RGS16, RGS18, RGS2, RGS21, RGS4, RGS5, RGS7, RGS8, RGSL1, RHBDL2, RHBG, RHCE, RHD, RHEX, RHOC, RHOU, RIIAD1, RIMKLA, RIMS3, RIT1, RLF, RNASEL, RNF11, RNF115, RNF186, RNF187, RNF19B, RNF2, RNF207, RNF220, RNF223, RNPC3, RNPEP, RO60, ROR1, RORC, RPA2, RPAP2, RPE65, RPF1, RPL11, RPL22, RPL5, RPRD2, RPS27, RPS6KA1, RPS6KC1, RPS8, RPTN, RRAGC, RRP15, RSBN1, RSPO1, RSRP1, RTCA, RUMY1, RUMY2, RUMY4, RUNX3, RUSC1, RWDD3, RXFP4, RXRG, RYR2, S100A1, S100A10, S100A11, S100A12, S100A13, S100A14, S100A16, S100A2, S100A3, S100A4, S100A5, S100A6, S100A7, S100A7A, S100A8, S100A9, S100PBP, S1PR1, SAMD11, SAMD13, SASS6, SCAMP3, SCCPDH, SCMH1, SCNM1, SCNN1D, SCP2, SCYL3, SDC3, SDCCAG8, SDE2, SDF4, SDHB, SDHC, SEC16B, SEC22B, SELE, SELENBP1, SELENON, SELL, SELP, SEMA4A, SEMA6C, SERBP1, SERINC2, SERPINC1, SERTAD4, SESN2, SETDB1, SF3A3, SF3B4, SFN, SFPQ, SFT2D2, SGIP1, SH2D1B, SH2D2A, SH2D5, SH3BGRL3, SH3BP5L, SH3GLB1, SHC1, SHCBP1L, SHE, SHISA4, SHISAL2A, SIKE1, SIPA1L2, SKI, SLAMF1, SLAMF6, SLAMF7, SLAMF8, SLAMF9, SLC16A1, SLC16A4, SLC19A2, SLC1A7, SLC22A15, SLC25A24, SLC25A33, SLC25A34, SLC25A44, SLC26A9, SLC27A3, SLC2A1, SLC2A5, SLC2A7, SLC30A1, SLC30A10, SLC30A2, SLC30A7, SLC35A3, SLC35D1, SLC35E2B, SLC35F3, SLC39A1, SLC41A1, SLC44A3, SLC44A5, SLC45A1, SLC45A3, SLC50A1, SLC5A9, SLC60A1, SLC66A1, SLC6A17, SLC6A9, SLC71A1, SLC9A1, SLC9C2, SLFNL1, SMAP2, SMCP, SMG5, SMG7, SMIM1, SMIM12, SMPDL3B, SMYD2, SMYD3, SNAP47, SNAPIN, SNIP1, SNRNP40, SNRPE, SNX27, SNX7, SOAT1, SORT1, SOX13, SPAG17, SPATA1, SPATA17, SPATA21, SPATA45, SPATA46, SPATA6, SPEN, SPMIP3, SPOCD1, SPRR1A, SPRR1B, SPRR2A, SPRR2B, SPRR2D, SPRR2E, SPRR2F, SPRR2G, SPRR3, SPRR4, SPRTN, SPSB1, SPTA1, SRARP, SRGAP2, SRGAP2B, SRGAP2C, SRM, SRP9, SRRM1, SRSF10, SRSF11, SRSF4, SSBP3, SSR2, SSU72, SSX2IP, ST3GAL3, ST6GALNAC3, ST6GALNAC5, ST7L, STIL, STK40, STMN1, STPG1, STRIP1, STUM, STX12, STX6, STXBP3, SUCO, SUSD4, SV2A, SVBP, SWT1, SYCP1, SYDE2, SYF2, SYNC, SYPL2, SYT11, SYT14, SYT2, SYT6, SYTL1, SZRD1, SZT2, TACSTD2, TADA1, TAF12, TAF13, TAF1A, TAF5L, TAFA3, TAGLN2, TAL1, TARBP1, TARDBP, TARS2, TAS1R1, TAS1R2, TAS1R3, TATDN3, TBCE, TBX15, TBX19, TCEA3, TCEANC2, TCHH, TCHHL1, TDRD10, TDRD5, TDRKH, TEDDM1, TEKT2, TENT5B, TENT5C, TESK2, TEX35, TEX38, TFAP2E, TFB2M, TGFB2, TGFBR3, THAP3, THBS3, THEM4, THEM5, THEMIS2, THRAP3, TIE1, TIMM17A, TINAGL1, TIPE2, TIPRL, TLCD4, TLCD4-RWDD3, TLR5, TM2D1, TMCC2, TMCO1, TMCO2, TMCO4, TMED5, TMEM125, TMEM167B, TMEM183A, TMEM200B, TMEM201, TMEM222, TMEM234, TMEM240, TMEM278, TMEM35B, TMEM39B, TMEM50A, TMEM51, TMEM52, TMEM53, TMEM54, TMEM59, TMEM61, TMEM63A, TMEM69, TMEM79, TMEM81, TMEM82, TMEM9, TMOD4, TNFAIP8L2-SCNM1, TNFRSF14, TNFRSF18, TNFRSF1B, TNFRSF25, TNFRSF4, TNFRSF8, TNFRSF9, TNFSF18, TNFSF4, TNN, TNNI1, TNNI3K, TNNT2, TNR, TOE1, TOMM20, TOMM40L, TOR1AIP1, TOR1AIP2, TOR3A, TP53BP2, TP73, TPM3, TPR, TPRG1L, TRABD2B, TRAF3IP3, TRAF5, TRAPPC3, TRIM11, TRIM17, TRIM33, TRIM45, TRIM46, TRIM58, TRIM62, TRIM63, TRIM67, TRIT1, TRMT13, TRMT1L, TRNAU1AP, TRNP1, TSACC, TSEN15, TSHB, TSLIG1, TSNAX, TSPAN1, TSPAN2, TSSK3, TSTD1, TTC13, TTC22, TTC24, TTC34, TTC39A, TTC4, TTF2, TTLL10, TTLL7, TUFT1, TUT4, TXLNA, TXNDC12, TXNIP, TYW3, UAP1, UBAP2L, UBE2J2, UBE2Q1, UBE2T, UBE2U, UBE4B, UBIAD1, UBL4B, UBQLN4, UBR4, UBXN10, UBXN11, UCHL5, UCK2, UFC1, UHMK1, UQCRH, UQCRHL, URB2, UROD, USF1, USH2A, USP1, USP21, USP24, USP33, USP48, UTP11, UTP25, UTS2, VAMP3, VAMP4, VANGL1, VANGL2, VASH2, VAV3, VCAM1, VHLL, VN1R5, VPS13D, VPS45, VPS72, VSIG8, VTCN1, VWA1, VWA5B1, WARS2, WASF2, WDR26, WDR3, WDR47, WDR64, WDR77, WDTC1, WLS, WNT2B, WNT3A, WNT4, WNT9A, WRAP73, XCL1, XCL2, XKR8, XPR1, YARS1, YBX1, YIPF1, YOD1, YRDC, YTHDF2, YY1AP1, ZBED6, ZBTB17, ZBTB18, ZBTB37, ZBTB40, ZBTB41, ZBTB48, ZBTB7B, ZBTB8A, ZBTB8B, ZC3H11A, ZC3H12A, ZCCHC17, ZDHHC18, ZFP69, ZFP69B, ZFYVE9, ZMPSTE24, ZMYM1, ZMYM4, ZMYM6, ZMYND12, ZNF124, ZNF281, ZNF326, ZNF362, ZNF436, ZNF496, ZNF593, ZNF644, ZNF648, ZNF669, ZNF670, ZNF672, ZNF678, ZNF683, ZNF684, ZNF687, ZNF691, ZNF692, ZNF695, ZNF697, ZNHIT6, ZP4, ZRANB2, ZSCAN20, ZSWIM5, ZYG11A, ZYG11B, ZZZ3

Column: 42003_2023_4683_MOESM7_ESM.xls-Chr2-f_Gene_ID
Caption: for those involved in neurodevelopment and neurodevelopmental and neurological disease (Fig. 1f, Supplementary Data **4**)  Supplementary Data 4
Genes (129): ABCA12, ABI2, ACSL3, ANKRD30BL, APLF, ARHGAP15, ARL4C, ATF2, ATL2, BARD1, BIN1, BIRC6, BMPR2, CACNB4, CASP8, CATSPERT, CCDC148, CENPA, CIB4, CNTNAP5, COLEC11, CRACDL, DDX1, DTNB, DYNC1I2, DYSF, EIPR1, EXOC6B, FAM110C, FAM117B, FASTKD1, FEZ2, FSIP2, GCFC2, GCKR, GEMIN6, GPD2, GPR148, GPR45, HS6ST1, HYCC2, IL38, ITGA6, ITSN2, KCMF1, KCNH7, KCNK12, KLHL23, KLHL41, LGALSL, LPIN1, LRP2, LRPPRC, MAP3K19, MAP3K2, MDH1, METTL21A, MFSD6, MOGAT1, MPHOSPH10, MRPS9, MSH2, MTA3, MYO1B, NABP1, NBAS, NBEAL1, NCAPH, NGEF, NMUR1, NOL10, NRXN1, NUP35, NXPH2, OSGEPL1, PAX8, PCYOX1, PDE11A, PDE1A, PDIA6, PDK1, PLCL1, PNKD, PNPT1, PRKAG3, PSME4, PTH2R, PTPN4, QTMAN, RAB3GAP1, RANBP2, REEP1, RFTN2, RMDN2, RNF103-CHMP3, RNF144A, RPS7, SCLY, SELENOI, SEMA4F, SESTD1, SH2D6, SLC25A12, SLC30A6, SLC40A1, SLC4A3, SLC66A3, SPRED2, SPTBN1, STAM2, STAT4, STON1, STON1-GTF2A1L, TET3, TFPI, THADA, TSN, UBR3, UGGT1, UGT1A4, USP34, VPS54, VWA3B, WDR33, XIRP2, YIPF4, ZDBF2, ZNF512, ZRANB3

Column: 42003_2023_4683_MOESM7_ESM.xls-Chr2-l_Gene_ID
Caption: for those involved in neurodevelopment and neurodevelopmental and neurological disease (Fig. 1f, Supplementary Data **4**)  Supplementary Data 4
Genes (132): ABCA12, ABI2, ACSL3, ACYP2, ADAM23, AFTPH, AMER3, ANAPC1, APLF, ASB3, ASNSD1, ASXL2, ATF2, ATIC, B3GALT1, BBS5, BIRC6, BOLA3, CASP10, CASP8, CATIP, CAVIN2, CCDC121, CCDC138, CCDC148, CDK5R2, CMKLR2, CNNM3, COLEC11, CYP1B1, CYP27C1, DDX1, DNAJC10, DPYSL5, DRC1, DYSF, EFEMP1, EHBP1, EIF2B4, EML6, ERBB4, ESPNL, FAM117B, FLACC1, FMNL2, GEMIN6, GPD2, GPR45, GTF2A1L, GULP1, GYPC, HAT1, HDAC4, HK2, HNRNPLL, HS6ST1, ICA1L, IL1RN, KCNE4, KCNF1, KCNK3, KDM3A, KIF3C, KLHL41, KYNU, LPIN1, LRRTM4, MAP3K19, MARS2, MFSD6, MSH2, MSH6, MTA3, MYO1B, NABP1, NBEAL1, NCOA1, NDUFB3, NEU2, NEURL3, NLRC4, NOL10, NR4A2, NRXN1, PAIP2B, PDK1, PELI1, PKDCC, POLR2D, PPIG, PPM1B, PROC, PROM2, PTH2R, PTPN4, QTMAN, R3HDM1, RAB3GAP1, RBM45, RNF103, ROCK2, RPS7, SH3YL1, SLC25A12, SLC39A10, SNRPG, SPATA31H1, SSB, STON1-GTF2A1L, TANC1, TANK, TCF7L1, TEX44, THADA, TMEM178A, TMEM237, TRAPPC12, TRIP12, TSGA10, UBR3, UBXN4, UGP2, UGT1A3, VIT, VWA3B, WNT6, ZC3H15, ZFP36L2, ZNF385B, ZNF804A, ZNG1B, ZRANB3

Column: 42003_2023_4683_MOESM7_ESM.xls-2-ID
Caption: for those involved in neurodevelopment and neurodevelopmental and neurological disease (Fig. 1f, Supplementary Data **4**)  Supplementary Data 4
Genes (1188): AAK1, AAMP, ABCA12, ABCB11, ABCB6, ABCG5, ABCG8, ABHD1, ABI2, ACADL, ACKR3, ACMSD, ACOXL, ACP1, ACSL3, ACTG2, ACTR1B, ACTR2, ACTR3, ACVR1, ACVR1C, ACVR2A, ACYP2, ADAM17, ADAM23, ADCY3, ADD2, ADGRF3, ADI1, ADRA2B, AFF3, AFTPH, AGAP1, AGBL5, AGFG1, AGPS, AGXT, AKAP19, ALK, ALKAL2, ALLC, ALMS1, ALPG, ALPI, ALPP, ALS2, AMER3, AMMECR1L, ANAPC1, ANKAR, ANKMY1, ANKRD23, ANKRD30BL, ANKRD36, ANKRD36B, ANKRD36C, ANKRD39, ANKRD44, ANKRD53, ANKZF1, ANO7, ANTXR1, ANXA4, AOX1, AP1S3, APLF, APOB, AQP12A, AQP12B, ARHGAP15, ARHGAP25, ARHGEF33, ARHGEF4, ARID5A, ARL4C, ARL5A, ARL6IP6, ARMC9, ARPC2, ASAP2, ASB1, ASB18, ASB3, ASIC4, ASNSD1, ASPRV1, ASTL, ASXL2, ATAD2B, ATF2, ATG16L1, ATG4B, ATG9A, ATIC, ATL2, ATOH8, ATP5MC3, ATP6V1B1, ATP6V1C2, ATP6V1E2, ATRAID, AUP1, B3GALT1, B3GNT2, B3GNT7, BABAM2, BARD1, BAZ2B, BBS5, BCL11A, BCL2L11, BCS1L, BIN1, BIRC6, BMP10, BMPR2, BOK, BOLA3, BOLL, BUB1, BZW1, C1D, C1QL2, C2orf15, C2orf42, C2orf66, C2orf68, C2orf69, C2orf72, C2orf76, C2orf78, C2orf80, C2orf81, CAB39, CACNB4, CAD, CALCRL, CALM2, CAMKMT, CAPG, CAPN10, CAPN13, CAPN14, CARF, CASP10, CASP8, CATIP, CATSPERT, CAVIN2, CCDC121, CCDC138, CCDC141, CCDC142, CCDC148, CCDC150, CCDC74A, CCDC74B, CCDC85A, CCDC88A, CCDC93, CCL20, CCNT2, CCNYL1, CCT4, CCT7, CD207, CD28, CD302, CD8A, CD8B, CDC42EP3, CDCA7, CDK15, CDK5R2, CDKL4, CEBPZ, CENPA, CENPO, CEP68, CERKL, CERS6, CFAP210, CFAP221, CFAP36, CFAP65, CFC1, CFC1B, CFLAR, CGREF1, CHAC2, CHCHD5, CHMP3, CHN1, CHPF, CHRNA1, CHRND, CHRNG, CHST10, CIAO1, CIB4, CIMIP2C, CIMIP5, CIMIP6, CIRSR, CKAP2L, CLASP1, CLEC4F, CLHC1, CLIP4, CLK1, CMKLR2, CMPK2, CNGA3, CNNM3, CNNM4, CNOT11, CNOT9, CNPPD1, CNRIP1, CNTNAP5, COA5, COBLL1, COL3A1, COL4A3, COL4A4, COL5A2, COL6A3, COLEC11, COMMD1, COPS7B, COPS8, COPS9, COQ10B, COX5B, COX7A2L, CPO, CPS1, CPSF3, CRACDL, CREB1, CREG2, CRIM1, CRIPT, CRYBA2, CRYGA, CRYGB, CRYGC, CRYGD, CSRNP3, CTDSP1, CTLA4, CTNNA2, CUL3, CWC22, CXCR1, CXCR2, CXCR4, CYBRD1, CYP1B1, CYP20A1, CYP26B1, CYP27A1, CYP27C1, CYRIA, CYS1, CYTIP, D2HGDH, DAPL1, DARS1, DAW1, DBI, DCAF17, DCTN1, DDX1, DDX18, DEMA1, DES, DGKD, DGUOK, DHRS9, DHX57, DIS3L2, DLX1, DLX2, DNAAF10, DNAH6, DNAH7, DNAJB2, DNAJC10, DNAJC27, DNAJC5G, DNER, DNMT3A, DNPEP, DOCK10, DOK1, DPP10, DPP4, DPY30, DPYSL5, DQX1, DRC1, DRC11, DTNB, DTYMK, DUSP11, DUSP19, DUSP2, DUSP28, DYNC1I2, DYNC2LI1, DYSF, DYTN, E2F6, ECEL1, ECRG4, EDAR, EEF1B2, EFEMP1, EFHD1, EFR3B, EGR4, EHBP1, EHD3, EIF2AK2, EIF2AK3, EIF2B4, EIF4E2, EIF5B, EIPR1, ELMOD3, EMILIN1, EML4, EML6, EMX1, EN1, EPAS1, EPB41L5, EPC2, EPCAM, EPHA4, ERBB4, ERCC3, ERFE, ERICH2, ERLEC1, ERMN, ESPNL, ETAA1, EVA1A, EVX2, EXOC6B, FABP1, FAHD2A, FAHD2B, FAM110C, FAM117B, FAM124B, FAM161A, FAM168B, FAM171B, FAM178B, FAM228A, FAM228B, FANCL, FAP, FARP2, FARSB, FASTKD1, FASTKD2, FBLN7, FBXO11, FBXO36, FBXO41, FBXO48, FER1L5, FEV, FEZ2, FHL2, FIGLA, FIGN, FKBP1B, FKBP7, FLACC1, FMNL2, FN1, FNDC4, FOSL2, FOXD4L1, FOXI3, FOXN2, FRZB, FSHR, FSIP2, FTCDNL1, FZD5, FZD7, G6PC2, GAD1, GAL3ST2, GALM, GALNT13, GALNT14, GALNT3, GALNT5, GAREM2, GBX2, GCA, GCC2, GCFC2, GCG, GCKR, GDF7, GEMIN6, GEN1, GFPT1, GGCX, GIGYF2, GKN1, GKN2, GLB1L, GLI2, GLS, GMCL1, GMPPA, GNLY, GORASP2, GPAT2, GPATCH11, GPBAR1, GPC1, GPD2, GPN1, GPR148, GPR155, GPR17, GPR35, GPR39, GPR45, GPR55, GPR75, GRB14, GREB1, GRHL1, GTF2A1L, GTF3C2, GTF3C3, GULP1, GYPC, HAAO, HADHA, HADHB, HAT1, HDAC4, HDLBP, HEATR5B, HECW2, HES6, HIBCH, HJURP, HK2, HNMT, HNRNPA3, HNRNPLL, HOXD1, HOXD10, HOXD11, HOXD12, HOXD13, HOXD3, HOXD4, HOXD8, HOXD9, HPCAL1, HS1BP3, HS6ST1, HSPD1, HSPE1, HSPE1-MOB4, HTR2B, HTRA2, HYCC2, IAH1, ICA1L, ICOS, ID2, IDH1, IFIH1, IFT172, IFT54, IFT70A, IGFBP2, IGFBP5, IGL, IHH, IKZF2, IL18R1, IL18RAP, IL1A, IL1B, IL1R1, IL1R2, IL1RN, IL33R, IL36A, IL36B, IL36G, IL36R, IL36RN, IL37, IL38, ILKAP, IMMT, IMP4, ING5, INHA, INHBB, INO80B, INO80D, INPP1, INPP4A, INPP5D, INSIG2, IRS1, ITGA4, ITGA6, ITGAV, ITGB1BP1, ITGB6, ITM2C, ITPRID2, ITPRIPL1, ITSN2, IWS1, KANSL1L, KANSL3, KCMF1, KCNE4, KCNF1, KCNG3, KCNH7, KCNIP3, KCNJ13, KCNJ3, KCNK12, KCNK3, KCNS3, KCTD18, KDM3A, KHK, KIDINS220, KIF1A, KIF3C, KIF5C, KLF11, KLF7, KLHL23, KLHL29, KLHL30, KLHL41, KRCC1, KRTCAP3, KYNU, LANCL1, LAPTM4A, LBH, LBX2, LCLAT1, LCT, LDAH, LGALSL, LHCGR, LIMS1, LIMS2, LIMS3, LIPT1, LMAN2L, LNPK, LONRF2, LOXL3, LPIN1, LRATD1, LRP1B, LRP2, LRPPRC, LRRFIP1, LRRTM1, LRRTM4, LTBP1, LY75, LY75-CD302, LYG1, LYG2, LYPD1, LYPD6, LYPD6B, M1AP, MAB21L4, MAL, MALL, MAP2, MAP3K19, MAP3K2, MAP3K20, MAP4K3, MAP4K4, MAPRE3, MARCO, MARS2, MAT2A, MATN3, MBD5, MBOAT2, MCEE, MCFD2, MCM6, MDH1, MDH1B, MEIS1, MEMO1, MERTK, METAP1D, METTL21A, METTL5, METTL8, MFF, MFSD2B, MFSD6, MGAT4A, MGAT5, MITD1, MLPH, MMADHC, MOB1A, MOB4, MOGAT1, MOGS, MORN2, MPHOSPH10, MPP4, MPV17, MREG, MROH2A, MRPL19, MRPL30, MRPL33, MRPL35, MRPL44, MRPL53, MRPS5, MRPS9, MSGN1, MSH2, MSH6, MSTN, MTA3, MTERF4, MTHFD2, MTIF2, MTLN, MTX2, MXD1, MYCN, MYL1, MYO1B, MYO3B, MYO7B, MYT1L, MZT2A, MZT2B, NAB1, NABP1, NAGK, NAT8, NBAS, NBEAL1, NCAPH, NCK2, NCKAP1, NCKAP5, NCOA1, NDUFA10, NDUFAF7, NDUFB3, NDUFS1, NEB, NEMP2, NEU2, NEU4, NEURL3, NEUROD1, NFE2L2, NFU1, NGEF, NHEJ1, NIF3L1, NIFK, NLRC4, NMI, NMS, NMUR1, NOL10, NOP58, NOSTRIN, NOTO, NPAS2, NPHP1, NPPC, NR4A2, NRBP1, NRP2, NRXN1, NT5C1B, NT5C1B-RDH14, NT5DC4, NTSR2, NUCLEOLIN, NUP35, NXPH2, NYAP2, OBSL1, ODC1, OLA1, OR6B2, OR6B3, ORC2, ORC4, ORMDL1, OSBPL6, OSGEPL1, OSR1, OST4, OTOF, OTOS, OTX1, OXER1, PAIP2B, PAPOLG, PARD3B, PASK, PAX3, PAX8, PCARE, PCBP1, PCGF1, PCYOX1, PDCD1, PDCL3, PDE11A, PDE1A, PDE6D, PDIA6, PDK1, PECR, PELI1, PER2, PEX13, PFN4, PGAP1, PHOSPHO2, PHOSPHO2-KLHL23, PID1, PIGF, PIKFYVE, PJVK, PKDCC, PKP4, PLA2R1, PLB1, PLCD4, PLCL1, PLEK, PLEKHA3, PLEKHB2, PLEKHH2, PLEKHM3, PLGLB2, PMS1, PNKD, PNO1, PNPT1, POLE4, POLR1A, POLR1B, POLR2D, POMC, POTEE, POTEF, POTEI, POTEJ, POU3F3, PPIG, PPIL3, PPM1B, PPM1G, PPP1CB, PPP1R1C, PPP1R21, PPP1R7, PPP3R1, PPP4R3B, PRADC1, PREB, PREPL, PRKAG3, PRKCE, PRKD3, PRKRA, PRLH, PROC, PROKR1, PROM2, PRPF40A, PRR21, PRR30, PRSS56, PSD4, PSMD1, PSMD14, PSME4, PTCD3, PTH2R, PTMA, PTPN18, PTPN4, PTPRN, PTRHD1, PUM2, PUS10, PXDN, QPCT, QTMAN, R3HDM1, RAB10, RAB11FIP5, RAB17, RAB1A, RAB3GAP1, RAB6C, RAB6D, RABL2A, RAD51AP2, RALB, RAMP1, RANBP2, RAPGEF4, RAPH1, RASGRP3, RBKS, RBM43, RBM44, RBM45, RBMS1, RDH14, REEP1, REG1A, REG1B, REG3A, REG3G, REL, RESP18, RETREG2, RETSAT, REV1, RFTN2, RFX8, RGPD1, RGPD3, RGPD4, RGPD5, RGPD6, RGPD8, RHBDD1, RHOB, RHOQ, RIF1, RMDN2, RMND5A, RNASEH1, RND3, RNF103, RNF103-CHMP3, RNF144A, RNF149, RNF181, RNF25, RNPEPL1, ROCK2, RPE, RPIA, RPL31, RPL37A, RPRM, RPS27A, RPS7, RRM2, RSAD2, RTKN, RTN4, RUFY4, SAG, SANBR, SAP130, SATB2, SCG2, SCLY, SCN1A, SCN2A, SCN3A, SCN7A, SCN9A, SCRN3, SCTR, SDC1, SELENOI, SEMA4C, SEMA4F, SERPINE2, SERTAD2, SESTD1, SF3B1, SF3B6, SFT2D3, SFTPB, SFXN5, SGO2, SGPP2, SH2D6, SH3BP4, SH3RF3, SH3YL1, SIX2, SIX3, SLC11A1, SLC16A14, SLC19A3, SLC1A4, SLC20A1, SLC23A3, SLC25A12, SLC30A3, SLC30A6, SLC35F5, SLC35F6, SLC38A11, SLC39A10, SLC3A1, SLC40A1, SLC4A10, SLC4A1AP, SLC4A3, SLC4A5, SLC5A6, SLC5A7, SLC66A3, SLC67A2, SLC8A1, SLC9A2, SLC9A4, SMARCAL1, SMC6, SMPD4, SMYD1, SMYD5, SNED1, SNORC, SNRNP200, SNRNP27, SNRPG, SNTG2, SNX17, SOCS5, SOS1, SOWAHC, SOX11, SP100, SP110, SP140, SP140L, SP3, SP5, SP9, SPAG16, SPAST, SPATA3, SPATA31H1, SPATS2L, SPC25, SPDYA, SPEG, SPHKAP, SPMIP9, SPOPL, SPP2, SPR, SPRED2, SPTBN1, SRBD1, SRD5A2, SRSF7, SSB, ST3GAL5, ST6GAL2, STAM2, STAMBP, STARD7, STAT1, STAT4, STEAP3, STK11IP, STK16, STK17B, STK25, STK36, STK39, STON1, STON1-GTF2A1L, STPG4, STRADB, STRN, SUCLG1, SULT1C2, SULT1C3, SULT1C4, SULT6B1, SUMO1, SUPT7L, TACR1, TAF1B, TANC1, TANK, TBC1D8, TBR1, TCF23, TCF7L1, TEKT4, TET3, TEX261, TEX44, TFCP2L1, TFPI, TGFA, TGFBRAP1, TGOLN2, THADA, THAP4, THNSL2, THSD7B, THUMPD2, TIA1, TIGD1, TIMCC, TLK1, TLX2, TM4SF20, TMBIM1, TMEFF2, TMEM127, TMEM131, TMEM150A, TMEM163, TMEM169, TMEM17, TMEM177, TMEM178A, TMEM18, TMEM182, TMEM185B, TMEM198, TMEM214, TMEM237, TMEM247, TMEM37, TMEM87B, TMSB10, TNFAIP6, TNP1, TNS1, TOGARAM2, TP53I3, TPO, TPRKB, TRABD2A, TRAK2, TRAPPC12, TRIB2, TRIM43, TRIM43B, TRIM54, TRIP12, TRMT61B, TRPM8, TSGA10, TSLIG2, TSLIG3A, TSN, TSPYL6, TTC21B, TTC27, TTC31, TTC32, TTC7A, TTL, TTLL4, TTN, TUBA3D, TUBA3E, TUBA4A, TUBA4B, TWIST2, TXNDC9, TYW5, UBE2E3, UBE2F, UBR3, UBXN2A, UBXN4, UCN, UGGT1, UGP2, UGT1A1, UGT1A10, UGT1A3, UGT1A4, UGT1A5, UGT1A6, UGT1A7, UGT1A8, UGT1A9, UNC50, UNC80, UPP2, USP34, USP37, USP39, USP40, UXS1, VAMP5, VAMP8, VAX2, VIL1, VIT, VMA22, VPS54, VRK2, VSNL1, VWA3B, VWC2L, WBP1, WDCP, WDFY1, WDPCP, WDR12, WDR33, WDR35, WDR43, WDR54, WDR75, WDSUB1, WIPF1, WNT10A, WNT6, XDH, XIRP2, XPO1, XRCC5, YIPF4, YPEL5, YWHAQ, ZAP70, ZC3H15, ZC3H6, ZC3H8, ZDBF2, ZEB2, ZFAND2B, ZFP36L2, ZNF142, ZNF2, ZNF385B, ZNF512, ZNF513, ZNF514, ZNF638, ZNF804A, ZNG1B, ZRANB3, ZSWIM2

Column: 42003_2023_4683_MOESM7_ESM.xls-Chr3-f_Gene_ID
Caption: for those involved in neurodevelopment and neurodevelopmental and neurological disease (Fig. 1f, Supplementary Data **4**)  Supplementary Data 4
Genes (111): ABHD6, ACOX2, APOD, ATG3, ATG7, ATP2C1, B4GALT4, BHLHE40, C3orf38, CASR, CBLB, CCDC12, CCDC66, CCNL1, CD86, CEP70, CFAP20DC, CNTN4, CPNE4, CRELD1, DCBLD2, DENND6A, DGKG, DLEC1, DNAH12, DNAJC13, DOCK3, DYNC1LI1, EDEM1, EIF5A2, EPHA6, FANCD2, FBXO45, FGF12, FSTL1, GALNT15, GMPS, GOLGB1, GOLIM4, GP5, GPD1L, GRAMD1C, HIGD1A, HSPBAP1, HYAL1, IL12A, IP6K2, IQCF3, KCNH8, KCNMB3, KIF15, KIF9, KLHL18, KLHL6, LHFPL4, LNP1, LTF, MAP4, MOBP, MRPS25, NAALADL2, P2RY1, PAK2, PARP14, PASD1, PCYT1A, PDCD6IP, PIGZ, PIK3CB, PLOD2, PROK2, PRR23E, PTPRG, RAB7A, RAD54L2, RBM6, RBSN, RFC4, RMP64, ROBO1, ROBO2, RPL32, RUBCN, SENP7, SHISA5, SHQ1, SIAH2, SLC25A36, SLC35G2, SMCO1, SOX2, SPICE1, SRPRB, STAG1, STX19, STXBP5L, SUCLG2, TBL1XR1, TM4SF1, TMEM207, U2SURP, UBE2E1, UBXN7, ULK4, UMPS, USP13, VPS8, XIRP1, XYLB, ZMAT3, ZNF662

Column: 42003_2023_4683_MOESM7_ESM.xls-Chr3-l_Gene_ID
Caption: for those involved in neurodevelopment and neurodevelopmental and neurological disease (Fig. 1f, Supplementary Data **4**)  Supplementary Data 4
Genes (107): ACAD11, ADIPOQ, ANKRD28, ARHGAP31, ARL6, ARL8B, ARPP21, ATP13A3, ATP2C1, BOC, C3orf70, C3orf80, CADM2, CAMP, CASR, CCDC66, CD47, CDC25A, CDV3, CEP70, CFAP91, CFAP92, CHST2, CLDN18, CMTM8, CNOT10, CNTN4, CX3CR1, DCBLD2, DHFR2, DLEC1, DNAH12, DYNLT2B, EFHB, EPHA3, FAM107A, FANCD2OS, FHIT, FYTTD1, GALNT15, GBE1, GOLGB1, GRAMD1C, GXYLT2, HSPBAP1, HYAL2, IGSF11, IL1RAP, IQCF2, ITGB5, KALRN, KCNAB1, KIF9, KLHL18, KLHL24, KRABD1, LMCD1, LRRC32, MANF, MAP4, MELTF, MTMR14, MYRIP, NAALADL2, NBEAL2, NDUFB4, NKIRAS1, NRROS, OSTN, PEX5L, PFKFB4, PIK3CA, PLOD2, PLSCR4, POLQ, PRKAR2A, PRRT3, PTPRG, RAB6B, RAD54L2, RAP2B, RBM5, RBSN, ROBO1, ROBO2, RPP14, RTP3, SENP5, SI, SLC35A5, SLC35G2, SLC49A4, SLMAP, SPICE1, SPSB4, ST6GAL1, TBC1D5, TM4SF4, TMEM45A, TRAK1, TRMT10C, UBXN7, ULK4, VEPH1, WDR53, ZBBX, ZNF639
